Source: Rummagene, which extracts columns of genes from supplementary tables. Genes are given as human symbols even where the study used another organism, and not in the table's order.

Genes (7): FGF2, IL6, PTEN, RECK, SATB2, SSX2IP, WNT10B
Column: v1.xml-Table_2-Target_gene

Genes (5): CCN2, FAP, JAK2, SHH, VEGFA
Column: v1.xml-Table_3-Target

Paper: PMC10859225
